Gene lists read by software from the paper's tables and supplementary files (Rummagene). Names were converted to human gene symbols, whatever the organism studied; row order is not kept.

Genes (387): ITIH1, EEF1G, LGALS9, RPLP0, RPLP1, LCP1, MDH1, RPLP2, ZYX, MSN, USP14, NPM1, OLA1, HLA-A, COL1A1, MYH9, ARCN1, GANAB, PA2G4, HNRNPK, APLP2, FERMT3, PGD, CTSB, RPS28, RPL7A, CTSD, KRT1, ARHGDIB, GLO1, APEX1, CTSZ, S100A11, HSPH1, CSN3, SH3BGRL, RPS9, PSMB8, MCM2, RNPEP, SUMO2, HRNR, MTPN, EIF2S1, RCC2, PCNA, PRKCSH, PTMA, ARF3, ERP29, VIM, HSP90AA1, ACTA1, ACTN1, ARPC5, PTBP1, LMAN2, PRDX2, DBNL, OTUB1, TF, IL1B, AHCY, LYZ, COTL1, EEF1D, VCP, CLTA, QPRT, RPS21, PGK1, PFN1, CALR, HSPB1, PRDX1, ANXA2, THBS1, KHSRP, RNASE2, MYL6, APP, PEDS1-UBE2V1, DHX9, HNRNPL, MAN2B1, LTF, TALDO1, CA2, IL4I1, TIMP1, LALBA, SH3BGRL3, ATIC, HLA-B, GC, PSMA3, RACK1, HNRNPA1, S100A4, LMNA, TUBB4B, SNRPD3, PLEK, HEXB, CCT2, CTSC, NUCB2, FABP4, EFHD2, CCT4, CAPG, NRP1, B2M, ST13, RAN, CAPZA1, FABP5, TPM4, ARPC3, EEF2, ADAM9, PDGFA, CDV3, EEF1B2, TCP1, IGFBP7, FBLN1, SSB, IGF2R, RPL30, AZU1, PFDN2, MAT2A, GSTP1, CAPZB, EPRS1, PPIB, RPL8, LASP1, LMNB1, XRCC6, LDHA, YWHAZ, PDIA6, TBCA, CLEC3B, COMP, PINLYP, KRT33B, ECM1, CCT7, PSMA1, TRIM28, GAA, PRDX6, NPC2, CCT5, RNASET2, GRB2, HNRNPU, HSPA4, SNRPB, ACTR3, AKR1A1, CALU, PSAP, ADSL, VNN1, CDC37, NONO, SEMA7A, TUBA1B, MRC2, LDHB, CSF1R, HNRNPA3, RPL12, FH, HNRNPC, PLIN3, TXN, CTSH, ARPC2, CAP1, HDGF, HSPA8, RPL4, CORO1A, PEBP1, GMFG, HNRNPR, COPB2, IGFBP2, ALB, PLG, SRM, TPP1, RPL5, GRN, ANXA1, PGAM1, FUS, HSP90B1, ERH, RAB1A, PPP2R1A, GPI, RPS3, CBX3, KRT85, DUT, CLTC, PDIA3, ALCAM, SERBP1, HPRT1, SERPINF1, ARPC1B, PLAUR, ADAMDEC1, F2, WARS1, CLEC11A, ELANE, STMN1, MIF, ENO1, APOE, CFL1, WDR1, GSN, CTSA, CLIC1, RPS8, DDX39B, G6PD, TAGLN2, PTGES3, RHOC, QSOX1, H2BC12, EZR, NUCLEOLIN, NAGA, GPC4, VASP, EIF6, DDT, YWHAQ, KRT86, FUBP1, YBX1, PRTN3, KRT6B, CDC42, MCM6, GAPDH, EIF4B, PABPC1, MMP9, SOD1, RNH1, YWHAH, COL6A1, BLVRA, HNRNPH1, CD109, SPP1, ACTN4, HSP90AB1, GSTM3, RPSA, KRT2, TPI1, UBE2N, CDK6, PSMA7, CAT, PSMA4, ITIH2, KPNB1, GNS, TKT, ACTR2, RPS12, NME1-NME2, ANXA5, LTA4H, HSPA5, CSN2, FTL, CST3, MDH2, ARHGDIA, IDH1, A2M, EEF1A1, BASP1, ACTB, GDI2, LRRFIP1, PARP1, SYNCRIP, AHSG, FASN, YWHAG, HMGN2, PNP, DPYSL2, STIP1, CTSG, UBA1, YWHAE, PGLS, ALDOC, PPT1, CTSL, HSPE1, ESD, KRT9, CYRIB, FSCN1, CES1, NAPA, PSMA5, ATP5F1B, PKM, NAXE, CCT6A, SND1, EIF5A, KRT5, TLN1, CMPK1, CCT8, IFI30, HCLS1, PPIH, EIF4A1, HNRNPD, AFP, PSMC6, HMGB2, PSMA2, PPIA, YWHAB, RANBP1, C1QTNF3, RUVBL1, RPS3A, RPS18, PCBP1, NAPRT, TPM3, ALDOA, PARK7, HSPD1, C3, TUBB, ILF3, PPP2CB, NUCB1, NASP, SNRPD2, CFD, CHI3L1, PSME2, TTN, HBB, ACLY, XRCC5, CTSS, DCD, P4HB, PSMA6, HMGB1, SERPINC1, RBP4, HNRNPA2B1, DPP7, DDX17, LAP3, CCT3, LGALS1, RPS2, TPT1, KRT31
Column: IAI.00386-17_zii999092286s2.xlsx-Sheet1-Symbol
Caption: Supplemental material

Paper: PMC5778363
